Gene lists read by software from the paper's tables and supplementary files (Rummagene). Names were converted to human gene symbols, whatever the organism studied; row order is not kept.

Genes (2122): A1CF, AAK1, AAMP, AARS1, ABAT, ABCE1, ABCF1, ABHD10, ABHD14B, ABLIM1, ABLIM2, ABRAXAS2, ACAD8, ACADL, ACADM, ACADS, ACADSB, ACAT1, ACIN1, ACLY, ACO1, ACO2, ACOT13, ACOT2, ACP1, ACP2, ACSL1, ACSS1, ACTC1, ACTG1, ACTN1, ACTN4, ACTR1A, ACTR1B, ACTR2, ACTR3, ACYP2, ADAM10, ADAR, ADCYAP1, ADD3, ADH1B, ADH5, ADIRF, ADPRS, AFDN, AFG3L2, AFTPH, AGFG1, AGL, AGO1, AGR2, AGRN, AHCY, AHCYL1, AHNAK, AHSG, AIFM1, AIMP1, AIP, AK1, AK2, AK3, AKAIN1, AKAP12, AKAP8, AKAP8L, AKR1A1, AKR1B1, AKR1C3, AKR1D1, AKR7A2, AKR7A3, AKT1, AKT1S1, ALAD, ALCAM, ALDH16A1, ALDH18A1, ALDH1A1, ALDH1B1, ALDH1L1, ALDH1L2, ALDH2, ALDH4A1, ALDH5A1, ALDH6A1, ALDH7A1, ALDH9A1, ALDOA, ALDOB, ALDOC, ALG13, ALYREF, AMPD2, AMY2A, AMY2B, ANK3, ANKFY1, ANKRD17, ANP32B, ANP32E, ANPEP, ANXA1, ANXA11, ANXA2, ANXA3, ANXA5, ANXA6, AOC3, AOX1, AP1M2, AP2A2, AP2B1, AP2S1, AP3B1, AP3D1, AP3S1, APCS, APEH, APEX1, APIP, APMAP, APOA1, APOD, APOO, APOOL, APP, APPL1, APPL2, APRT, AQP1, ARCN1, ARF1, ARF4, ARFGAP1, ARFGAP2, ARFGAP3, ARFGEF3, ARFIP1, ARFIP2, ARG2, ARHGAP1, ARHGAP17, ARHGAP18, ARHGDIA, ARHGDIB, ARHGEF7, ARID1A, ARL1, ARL6IP4, ARL6IP5, ARL8B, ARPC1A, ARPC1B, ARPC2, ARPC3, ARPC4, ARPC5, ARPIN-AP3S2, ARPP19, ARRB1, ARVCF, ASAH1, ASB9, ASNSD1, ASPH, ASS1, ATAD3A, ATG3, ATIC, ATL3, ATP1A1, ATP2A2, ATP2A3, ATP2B1, ATP5F1B, ATP5F1D, ATP5ME, ATP5MF-PTCD1, ATP5MG, ATP5MK, ATP5PB, ATP5PD, ATP5PF, ATP5PO, ATP6AP1, ATP6AP2, ATP6V0A1, ATP6V0C, ATP6V0D1, ATP6V1A, ATP6V1B2, ATP6V1C1, ATP6V1D, ATP6V1E1, ATP6V1G1, ATP6V1H, ATXN10, ATXN2, ATXN2L, AZGP1, B2M, BABAM1, BACC1, BAG2, BAG3, BAG6, BANF1, BAX, BCAM, BCAP31, BCAS2, BCAT1, BCAT2, BCCIP, BCL2L1, BGN, BHLHA15, BIN1, BKGD, BLMH, BLVRA, BOLA2, BOP1, BSG, BTF3, BTF3L4, BUB3, C11orf58, C12orf57, C19orf25, C1QBP, C4B, CA2, CACNA2D1, CACNA2D2, CACYBP, CAD, CADPS, CALM1, CALR, CAMK2B, CAMK2D, CAND1, CANX, CAP1, CAPG, CAPN1, CAPN2, CAPNS1, CAPRIN1, CAPS, CAPZA1, CAPZA2, CAPZB, CARHSP1, CARS2, CASK, CAST, CAT, CAVIN1, CAVIN2, CBX3, CBX5, CC2D1A, CCAR1, CCAR2, CCDC124, CCDC50, CCDC6, CCS, CCT2, CCT3, CCT4, CCT5, CCT6A, CCT7, CCT8, CD2AP, CD2BP2, CD99, CDC40, CDC42, CDC42BPB, CDC5L, CDH1, CDK5RAP3, CDK9, CDKN1B, CDKN1C, CDKN2AIP, CDV3, CEL, CELA2A, CELA2B, CELA3A, CELA3B, CETN2, CFDP1, CFL1, CFL2, CGN, CHCHD3, CHD4, CHDH, CHERP, CHGA, CHGB, CHID1, CHMP1A, CHMP2A, CHMP2B, CHMP4A, CHMP4B, CHMP5, CHORDC1, CHP1, CHTOP, CIAO2B, CIRBP, CISD1, CKAP4, CKAP5, CKB, CKMT1A, CLIC1, CLIC6, CLINT1, CLIP2, CLMN, CLNS1A, CLPB, CLPS, CLTA, CLTB, CLTC, CLU, CMAS, CMBL, CMPK1, CNDP2, CNN2, CNN3, CNOT12, CNOT2, CNP, CNPY3, CNTN1, COBLL1, COG3, COL14A1, COL15A1, COL18A1, COL1A2, COL4A1, COL4A2, COL5A2, COL6A3, COMMD3, COMMD9, COMT, COPA, COPB1, COPB2, COPE, COPG1, COPS2, COPS3, COPS4, COPS6, COPS7A, COPZ1, COQ8A, CORO1A, CORO1B, CORO7, COTL1, COX4I1, COX5A, COX5B, COX6A1, COX6B1, COX6C, COX7A2, COXFA4L3, CP, CPA2, CPA3, CPB1, CPD, CPE, CPNE1, CPNE3, CPPED1, CPQ, CPSF2, CPSF3, CPSF6, CPSF7, CPT2, CREB1, CRELD2, CRH, CRIP2, CRK, CRKL, CRMP1, CROCC, CRYBA2, CRYL1, CRYZ, CRYZL1, CS, CSDE1, CSE1L, CSNK2A1, CSNK2A2, CSNK2B, CSRP1, CSRP2, CSTB, CSTF1, CSTF2, CSTF2T, CTBP1, CTH, CTNNA1, CTNNB1, CTNNBL1, CTNND1, CTRB1, CTRB2, CTRC, CTRL, CTSB, CTSC, CTSD, CTSG, CTSZ, CTTN, CUEDC1, CUL4B, CUX1, CUZD1, CWC15, CYB5B, CYB5R3, CYC1, CYFIP1, CYRIB, DAD1, DAP, DARS1, DAZAP1, DBI, DBN1, DBNL, DBT, DCD, DCN, DCPS, DCTN1, DCTN2, DCTN4, DCTN5, DCTPP1, DCXR, DDAH1, DDAH2, DDB1, DDOST, DDT, DDX17, DDX19A, DDX23, DDX39B, DDX3X, DDX3Y, DDX42, DDX46, DDX5, DDX6, DECR1, DEK, DENR, DFFA, DHTKD1, DHX15, DHX30, DHX38, DHX9, DIABLO, DIP2B, DKC1, DLD, DLG1, DLG3, DLST, DMD, DMTN, DNAJA1, DNAJB1, DNAJB11, DNAJB2, DNAJB9, DNAJC11, DNAJC12, DNAJC3, DNAJC5, DNAJC8, DNAJC9, DNASE2, DNM1, DNM2, DNPEP, DNPH1, DNTTIP2, DPEP1, DPF2, DPP3, DPP4, DPP7, DPT, DPY30, DPYSL3, DR1, DSG2, DSP, DST, DSTN, DTNA, DUSP3, DYNC1H1, DYNC1I1, DYNC1I2, DYNC1LI1, DYNLL2, DYNLRB1, ECH1, ECHDC3, ECHS1, ECI1, ECI2, ECPAS, EEA1, EEF1A1, EEF1A2, EEF1B2, EEF1D, EEF1E1, EEF1G, EEF2, EFHD2, EHD1, EHD2, EHD3, EHD4, EIF1, EIF1AX, EIF1B, EIF2A, EIF2AK2, EIF2B2, EIF2B3, EIF2B5, EIF2S1, EIF2S2, EIF2S3, EIF3A, EIF3B, EIF3C, EIF3D, EIF3E, EIF3F, EIF3G, EIF3H, EIF3I, EIF3J, EIF3K, EIF3L, EIF3M, EIF4A1, EIF4A2, EIF4A3, EIF4B, EIF4E, EIF4G1, EIF4G2, EIF4H, EIF5, EIF5B, EIF6, EIPR1, ELAPOR1, ELOB, ELOC, EMC10, EMC2, EMD, EMILIN1, EML2, EML4, ENAH, ENDOD1, ENO1, ENO2, ENOPH1, ENPP1, ENPP2, ENPP4, EPB41, EPB41L1, EPB41L2, EPB41L3, EPCAM, EPDR1, EPHX1, EPHX2, EPM2AIP1, EPN1, EPRS1, EPS15, EPS15L1, EPS8L2, ERC1, ERH, ERICH5, ERLEC1, ERO1A, ERO1B, ERP27, ERP29, ERP44, ESD, ESYT1, ETF1, ETFA, ETFB, ETFDH, ETHE1, EXOC7, EXOSC6, EZR, F10, F13A1, FABP5, FAF2, FAHD1, FAM107B, FAM114A1, FAM114A2, FAM120A, FAM162A, FAM169A, FAM3C, FAM50A, FARP1, FARSA, FARSB, FAU, FBL, FBLIM1, FBP1, FBXO2, FCSK, FDPS, FGA, FGG, FGL1, FH, FIP1L1, FIS1, FKBP11, FKBP15, FKBP1A, FKBP2, FKBP3, FKBP4, FKBP5, FKBP8, FLII, FLNA, FLNB, FLOT1, FLOT2, FMR1, FN1, FN3K, FNBP1L, FNDC3A, FOXK1, FSCN1, FTH1, FTL, FTO, FUBP1, FUBP3, FUCA1, FUS, FXR1, FXR2, FXYD2, FYCO1, G3BP1, G3BP2, G6PD, GAA, GALC, GALK1, GALM, GALT, GAMT, GANAB, GAPDH, GART, GBE1, GCA, GCC2, GCG, GCHFR, GCLC, GDA, GDAP1, GDI1, GDI2, GET3, GFM1, GFPT1, GFUS, GGT5, GHRL, GID8, GIPC2, GIT1, GIT2, GLA, GLB1, GLG1, GLO1, GLOD4, GLRX3, GLRX5, GLS, GLUD1, GLUL, GLYR1, GMDS, GMFB, GMPPA, GMPPB, GMPS, GNAI2, GNAO1, GNAS, GNB1, GNB2, GNMT, GNPDA1, GNPDA2, GNS, GOLGA2, GOLGA3, GOLGA4, GOLGA5, GOLGA8S, GOLM1, GOLPH3L, GON7, GOPC, GORASP2, GOT1, GOT2, GP2, GPD1, GPD1L, GPD2, GPHN, GPI, GPRIN1, GPRIN3, GPS1, GPX1, GPX3, GPX4, GRB2, GRHPR, GRIPAP1, GRPEL1, GRSF1, GSKIP, GSN, GSPT1, GSPT2, GSR, GSS, GSTA2, GSTK1, GSTM2, GSTM3, GSTO1, GSTP1, GSTT1, GTF2I, GTPBP1, GUSB, GYG1, H1-0, H1-10, H1-2, H1-4, H2AC20, H2AC6, H2AZ2, H2BC21, H3-3B, H3-7, H4C1, HABP4, HADH, HADHA, HADHB, HAGH, HARS1, HBB, HBG1, HCLS1, HDAC1, HDDC3, HDGF, HDGFL3, HDHD2, HDHD3, HDLBP, HEBP1, HEBP2, HEXA, HEXB, HEXIM1, HIBADH, HIBCH, HID1, HINT1, HINT2, HIP1R, HLA-A, HLA-B, HLA-C, HMGA1, HMGB1, HMGB2, HMGB3, HMGCL, HMGCS2, HMGN2, HMGN3, HMOX2, HNRNPA0, HNRNPA1, HNRNPA2B1, HNRNPA3, HNRNPAB, HNRNPC, HNRNPD, HNRNPDL, HNRNPF, HNRNPH2, HNRNPH3, HNRNPK, HNRNPLL, HNRNPM, HNRNPR, HNRNPU, HNRNPUL1, HOOK1, HOOK2, HOOK3, HP, HP1BP3, HPRT1, HPX, HSBP1, HSD17B10, HSD17B4, HSD17B8, HSDL2, HSP90AA1, HSP90AB1, HSP90B1, HSPA13, HSPA2, HSPA5, HSPA8, HSPA9, HSPB1, HSPB6, HSPD1, HSPE1, HSPH1, HTRA2, HUWE1, HYPK, IARS1, IARS2, IDH1, IDH2, IDH3A, IDH3B, IGFBP5, IGFBP7, IKBKG, ILF2, ILK, IMMT, IMPA1, IMPA2, IMPDH2, INA, IPO5, IPO7, IQGAP1, IQGAP2, IRF2BP2, IRF2BPL, ISCA2, ISOC1, ISOC2, IST1, ISYNA1, ITFG1, ITGA1, ITGA6, ITGAV, ITGB1, ITSN2, IVD, JUP, KANK2, KCMF1, KCTD12, KCTD14, KGD4, KHDRBS1, KHSRP, KIAA1217, KIF13A, KIF13B, KIF1A, KIF21A, KIF5B, KIF5C, KLC1, KLC2, KLC4, KLK1, KPNA4, KPNA6, KPNB1, KYAT3, L2HGDH, LAMA2, LAMA4, LAMB1, LAMB2, LAMC1, LAMC3, LAMP2, LAMTOR1, LAMTOR3, LANCL1, LAP3, LARP1, LARS1, LDHA, LDHB, LETM1, LGALS1, LGALS2, LGALS3, LGALS3BP, LGALS4, LHPP, LIMA1, LIN7C, LMAN1, LMAN2, LMNA, LMNB1, LMNB2, LMO7, LOC102724197, LONP1, LOXL4, LPP, LRBA, LRPAP1, LRPPRC, LRRC47, LRRC59, LRRFIP1, LRRFIP2, LSAMP, LSM12, LSM3, LSM5, LSM7, LSM8, LSR, LTA4H, LUC7L3, LXN, LYSMD2, LZIC, LZTFL1, MACF1, MACROH2A1, MACROH2A2, MAGI1, MAN2B1, MANF, MAOA, MAOB, MAP1A, MAP1B, MAP1LC3A, MAP1S, MAP2, MAP2K2, MAP4, MAPK1, MAPK3, MAPRE1, MAPRE2, MAPRE3, MAPT, MARCKS, MAT1A, MAT2A, MAT2B, MATN2, MBNL1, MBP, MCCC1, MCCC2, MCFD2, MCRIP1, MCTS1, MDH1, MDH2, MECP2, MEIS1, MESD, METAP1, METAP2, MFAP1, MIA2, MIA3, MIF, MINDY1, MIOS, MIX23, MLEC, MLST8, MMRN2, MMUT, MOGS, MPI, MPRIP, MPST, MRE11, MRPL12, MRPL4, MRPL40, MRPL48, MRPL50, MRPS22, MRPS23, MRPS31, MRPS35, MSH2, MSI1, MSI2, MSN, MT-CO2, MTA2, MTAP, MTCH2, MTDH, MTFR1L, MTHFD1, MTPN, MTREX, MTSS2, MTUS2, MUC1, MVP, MXRA7, MYCBP, MYDGF, MYEF2, MYG1, MYH10, MYH11, MYH14, MYL1, MYL12A, MYL6, MYL9, MYLK, MYO18A, MYO1B, MYO1C, MYO1D, MYO5A, MYO5C, NAA10, NACA, NADK2, NAE1, NAGK, NAMPT, NANS, NAP1L1, NAP1L4, NAP1L5, NAPA, NAPB, NAPG, NARS1, NAXD, NBEA, NDRG1, NDRG2, NDUFA10, NDUFA13, NDUFA5, NDUFA7, NDUFA8, NDUFAB1, NDUFAF2, NDUFAF3, NDUFB10, NDUFB5, NDUFS1, NDUFS2, NDUFS3, NDUFS5, NDUFS6, NDUFS8, NDUFV2, NDUFV3, NECAP1, NECAP2, NEDD8, NEK9, NELFE, NES, NFIC, NFKB1, NHERF2, NHP2, NIBAN1, NID1, NID2, NIPSNAP1, NIPSNAP2, NIPSNAP3A, NISCH, NIT1, NME1-NME2, NNT, NOL3, NOLC1, NOMO3, NONO, NOP56, NOVA2, NPDC1, NPEPPS, NPLOC4, NPM1, NPTX2, NRAS, NRBP1, NRCAM, NSF, NSFL1C, NSUN2, NUCB2, NUCKS1, NUDC, NUDCD2, NUDT21, NUDT9, NUFIP2, NUMA1, NUMB, NUP153, NUP214, NUP43, NUP62, NUP88, NUP93, NUP98, NUTF2, OAT, OCIAD1, ODR4, OGDH, OGDHL, OGN, OGT, OLA1, OPTN, ORM1, OS9, OTUB1, OXCT1, OXSR1, P4HB, P4HTM, PA2G4, PABPC4, PABPN1, PAF1, PAFAH1B1, PAFAH1B2, PAFAH1B3, PAICS, PAIP2B, PAK2, PALLD, PALM, PALM2AKAP2, PAM, PAPSS2, PARK7, PARP1, PARVA, PAWR, PBDC1, PBLD, PBXIP1, PC, PCBD1, PCBD2, PCBP1, PCBP2, PCCB, PCK2, PCM1, PCMT1, PCNA, PCNP, PCSK1, PCSK1N, PCSK2, PCYOX1, PCYT2, PDAP1, PDCD10, PDCD4, PDCD5, PDCD6, PDCD6IP, PDE12, PDE4DIP, PDHA1, PDHB, PDHX, PDIA2, PDIA3, PDIA4, PDIA5, PDIA6, PDLIM1, PDLIM2, PDLIM4, PDLIM5, PDP1, PDS5B, PDXDC1, PDXK, PDZK1, PEA15, PEBP1, PEF1, PELO, PEPD, PFAS, PFDN1, PFDN2, PFDN4, PFDN5, PFDN6, PFKFB2, PFKL, PFKM, PFKP, PFN1, PFN2, PGAM1, PGD, PGK1, PGLS, PGM1, PGM2, PGM3, PGRMC1, PGRMC2, PHB1, PHB2, PHC2, PHGDH, PHLDB2, PHPT1, PICALM, PIN1, PIN4, PIP4K2C, PITHD1, PITPNA, PITPNB, PITRM1, PKM, PKP2, PLA2G1B, PLAA, PLCXD3, PLD3, PLEC, PLEKHA6, PLIN3, PLOD3, PLPBP, PLS3, PLXNB2, PML, PMM2, PMPCA, PNLIP, PNLIPRP1, PNLIPRP2, PNN, PNP, PNPT1, POF1B, POLDIP3, POLR1C, POLR2A, POLR2B, POLR2D, POLR2E, POLR2I, POLR2J3, PON2, POR, POSTN, PPA2, PPFIA1, PPIA, PPIB, PPID, PPIE, PPIF, PPIG, PPIH, PPIL4, PPL, PPM1A, PPM1B, PPM1F, PPM1G, PPM1K, PPP1CA, PPP1CB, PPP1R12A, PPP1R12C, PPP1R14B, PPP1R1A, PPP1R2, PPP1R21, PPP1R8, PPP1R9B, PPP2CA, PPP2R1A, PPP2R2D, PPP3CA, PPP4R3A, PPP5C, PPP6C, PPT1, PPY, PQBP1, PRCP, PRDX1, PRDX2, PRDX3, PRDX4, PRDX5, PRDX6, PRELP, PREP, PREPL, PRKACA, PRKAR1A, PRKAR2A, PRKAR2B, PRKCA, PRKCSH, PRKRA, PRMT1, PRMT5, PRP4K, PRPF19, PRPF31, PRPF4, PRPF40A, PRPF6, PRPH, PRPS1, PRPSAP1, PRPSAP2, PRRC1, PRRC2A, PRRC2C, PRSS1, PRSS3, PRUNE2, PSAP, PSAT1, PSIP1, PSMA1, PSMA2, PSMA3, PSMA4, PSMA5, PSMA6, PSMA7, PSMB1, PSMB2, PSMB3, PSMB4, PSMB5, PSMB6, PSMB7, PSMB9, PSMC1, PSMC2, PSMC3, PSMC4, PSMC5, PSMC6, PSMD1, PSMD10, PSMD12, PSMD13, PSMD14, PSMD2, PSMD3, PSMD4, PSMD5, PSMD6, PSMD7, PSME1, PSME2, PSMF1, PSPC1, PTBP3, PTCD3, PTER, PTGES2, PTGES3, PTGFRN, PTGR1, PTK2, PTMA, PTPA, PTPN11, PTPN23, PTPRN, PTPRN2, PUF60, PUM1, PURA, PURB, PXN, PYCR1, PYGB, PYM1, QDPR, QPCT, QSOX1, RAB10, RAB11B, RAB14, RAB18, RAB1B, RAB21, RAB25, RAB27A, RAB2A, RAB3B, RAB3D, RAB5A, RAB5B, RAB5C, RAB6A, RABEP2, RABL6, RACK1, RAD21, RAD23A, RAD23B, RAD50, RALA, RALY, RANBP2, RANGAP1, RAP1GAP, RAPH1, RARS1, RBBP4, RBBP7, RBM10, RBM12, RBM14, RBM17, RBM22, RBM25, RBM3, RBM39, RBM4, RBM8A, RBMX, RBMXL1, RBP1, RBP4, RBX1, RCC1, RCN1, RCN2, RDX, RECQL, REG1A, REG1B, RELA, REPS1, RFX1, RGN, RHOA, RHOT2, RIC8A, RING1, RNF20, RNF40, RNH1, RNPEP, RO60, ROCK2, RPA1, RPA2, RPA3, RPH3AL, RPL10, RPL10A, RPL11, RPL12, RPL13, RPL13A, RPL14, RPL15, RPL17, RPL18, RPL18A, RPL19, RPL21, RPL22, RPL23, RPL23A, RPL24, RPL26, RPL27A, RPL28, RPL29, RPL3, RPL30, RPL31, RPL32, RPL34, RPL35, RPL35A, RPL36, RPL38, RPL5, RPL6, RPL7, RPL7A, RPL8, RPL9, RPLP0, RPLP1, RPLP2, RPN1, RPN2, RPRD1A, RPRD1B, RPRD2, RPS10, RPS11, RPS12, RPS13, RPS14, RPS15A, RPS16, RPS18, RPS19, RPS2, RPS21, RPS23, RPS24, RPS25, RPS26, RPS27L, RPS28, RPS3, RPS3A, RPS4X, RPS6, RPS6KA3, RPS7, RPS8, RPS9, RRBP1, RRS1, RSF1, RSRC2, RSU1, RTCB, RTN1, RTN4, RTRAF, RUFY1, RUFY3, RUVBL1, RUVBL2, RWDD1, S100A10, S100A11, S100A13, S100A4, S100A6, S100A9, SAA1, SAFB, SAFB2, SAMHD1, SAR1B, SARDH, SARM1, SARNP, SART1, SBDS, SBSN, SCAMP3, SCCPDH, SCFD1, SCG5, SCGN, SCLY, SCOC, SCP2, SCRIB, SCRN1, SDCBP, SDF2, SDF2L1, SDF4, SDHA, SDHB, SEC13, SEC16A, SEC22B, SEC23B, SEC23IP, SEC24B, SEC24C, SEC24D, SEC31A, SEC61B, SEH1L, SEL1L, SELENBP1, SEPHS1, SEPTIN10, SEPTIN11, SEPTIN5, SEPTIN6, SEPTIN7, SEPTIN8, SEPTIN9, SERBP1, SERPINA1, SERPINA3, SERPINB1, SERPINB6, SERPINH1, SERPINI2, SET, SF1, SF3A1, SF3A3, SF3B2, SF3B4, SF3B5, SFPQ, SGSH, SGTA, SH3BGRL3, SH3GL1, SH3GL2, SH3GLB1, SH3GLB2, SHMT2, SHROOM2, SHTN1, SIPA1L3, SKIC2, SKIC3, SKIC8, SKP1, SLC25A11, SLC25A3, SLC25A4, SLC25A5, SLC25A6, SLC38A10, SLC3A2, SLC4A1AP, SLIRP, SLK, SLTM, SMARCA2, SMARCA5, SMARCB1, SMARCC2, SMARCE1, SMC1A, SMC3, SMPDL3B, SMS, SMU1, SNAP23, SNAP25, SNAP29, SNAPIN, SNCB, SNRNP40, SNRNP70, SNRPA, SNRPA1, SNRPD1, SNRPD2, SNRPD3, SNRPE, SNRPG, SNRPN, SNTB1, SNTB2, SNU13, SNW1, SNX12, SNX18, SNX27, SNX3, SNX4, SNX5, SNX6, SOD1, SOD2, SOD3, SON, SORBS1, SORBS2, SORBS3, SORD, SORL1, SPAG9, SPARCL1, SPCS2, SPCS3, SPINK1, SPON1, SPR, SPRYD4, SPTAN1, SPTB, SPTBN1, SPTBN2, SQOR, SQSTM1, SRI, SRM, SRP14, SRP54, SRP68, SRP9, SRPRA, SRPRB, SRRM1, SRRM2, SRRT, SRSF1, SRSF10, SRSF11, SRSF2, SRSF3, SRSF4, SRSF5, SRSF6, SRSF7, SRSF9, SSB, SSBP1, SSR1, SSR4, SSRP1, ST13, STAG2, STAM, STAM2, STARD10, STAT1, STAT3, STAT5B, STAU1, STIM1, STIP1, STK24, STMN1, STOM, STRAP, STRN3, STRN4, STT3A, STUB1, STX12, STX16, STX1A, STX3, STX7, STXBP1, STXBP2, STXBP5, SUB1, SUCLA2, SUCLG1, SUCLG2, SUMF2, SUMO1, SUN2, SUOX, SUPT16H, SUPT5H, SUPT6H, SURF4, SWAP70, SYAP1, SYCN, SYMPK, SYN1, SYNE2, SYNJ2BP, SYNPO, SYTL1, TAB1, TACC1, TACC2, TAF15, TAGLN, TAGLN2, TAGLN3, TALDO1, TARDBP, TARS1, TBC1D10B, TBC1D15, TBC1D5, TBCA, TBCB, TBCC, TBL1XR1, TBL2, TCEA1, TCERG1, TCOF1, TCP1, TERF2IP, TES, TESC, TF, TFAM, TFCP2, TFG, TGFB1I1, TGFBI, TGM2, THNSL1, THOC1, THOP1, THRAP3, THUMPD1, TIAL1, TIMCC, TIMM10, TIMM13, TIMM9, TIMP2, TJP1, TJP2, TKFC, TLE5, TLN2, TMED10, TMED2, TMED3, TMED7-TICAM2, TMED8, TMED9, TMEM205, TMF1, TMOD1, TMOD2, TMOD3, TMPO, TMSB10, TMSB4X, TMX1, TNPO1, TNRC6B, TNS1, TNS2, TNS3, TOLLIP, TOM1, TOM1L1, TOM1L2, TOMM22, TOMM34, TOMM40, TOP1, TOR1AIP1, TPD52, TPD52L2, TPI1, TPM1, TPM2, TPM3, TPM4, TPP2, TPPP, TPPP3, TPR, TPSB2, TPT1, TRA2A, TRA2B, TRAP1, TRAPPC3, TRIM2, TRIM25, TRIR, TSC22D4, TSG101, TSLIG3C, TSN, TSNAX, TST, TSTD1, TTC1, TTC38, TTR, TUBA1A, TUBA1B, TUBA4A, TUBA8, TUBB2A, TUBB2B, TUBB4A, TUBB4B, TUBB6, TUBG1, TUFM, TWF1, TWF2, TXLNA, TXN, TXN2, TXNDC12, TXNDC17, TXNDC5, TXNL1, TXNRD2, U2AF1, U2AF2, U2SURP, UAP1, UBA1, UBA2, UBA3, UBA5, UBA6, UBAP2, UBAP2L, UBB, UBE2L3, UBE2M, UBE2N, UBE2V1, UBE2Z, UBQLN1, UBQLN2, UBQLN4, UBR4, UBTF, UBXN1, UBXN6, UCHL1, UFC1, UFL1, UFM1, UGDH, UGGT1, UGP2, UQCRB, UQCRC1, UQCRC2, UQCRH, USO1, USP10, USP14, USP47, USP5, USP7, USP9X, UTRN, VAMP2, VAMP3, VAPA, VAPB, VARS1, VASP, VAT1, VAT1L, VAV2, VBP1, VCAN, VCL, VCP, VDAC1, VDAC2, VDAC3, VGF, VIL1, VIM, VPS13D, VPS25, VPS26A, VPS28, VPS29, VPS35, VPS4B, VPS51, VTA1, VTI1A, VWA1, VWA5A, VWA5B2, VWF, WARS1, WASF2, WASHC2C, WASHC3, WASL, WDR1, WDR37, WDR44, WDR5, WDR77, WRNIP1, WTAP, XPNPEP1, XPO1, XRCC5, XRN2, YARS1, YBX1, YBX3, YLPM1, YTHDC1, YTHDF2, YWHAB, YWHAE, YWHAG, YWHAH, YWHAQ, YWHAZ, YY1, ZC3H11A, ZC3H14, ZC3H15, ZC3H4, ZC3HAV1, ZCCHC8, ZFR, ZMYND8, ZNF185, ZNF207, ZNF326, ZNF638, ZSCAN18, ZYX
Column: 125_2025_6417_MOESM2_ESM.xlsx-ESM_Table_3-Unnamed_3

Genes (203): AARS1, ACIN1, ACO1, ADAR, AKR1C3, ALDH1A1, ALDH1L1, ALDH1L2, ALDOA, ALDOC, AMPD2, ARFGAP3, ARPIN-AP3S2, ARPP19, ATP6AP1, ATP6AP2, ATP6V0D1, ATP6V1A, ATP6V1H, BUB3, CA2, CALR, CAMK2B, CAMK2D, CANX, CARHSP1, CCAR2, CELA2A, CHDH, CKB, CMPK1, CORO7, CPE, CRIP2, CRK, CRMP1, CTBP1, CTH, DBI, DDOST, DDX17, DDX39B, DDX46, DFFA, DHX15, DHX9, DLD, DNAJA1, DNAJB9, DSG2, DYNC1I1, EEF1A2, EIF4A3, EML4, ENO1, ENPP2, ERP27, FARP1, FAU, FBP1, FGA, FGG, FKBP4, FNDC3A, FSCN1, FUBP1, FUBP3, FXR1, FYCO1, GALM, GAMT, GAPDH, GFPT1, GNAI2, GOT2, GPD1, GPD2, GPI, GSTA2, GSTP1, GTF2I, HIBCH, HLA-A, HNRNPH2, HNRNPH3, HNRNPM, HNRNPU, HP, HSPA5, HUWE1, ILF2, KLC2, LAP3, LDHB, LIN7C, MAPRE1, MAPRE3, MAT2A, MDH2, MIA2, MTDH, MYEF2, MYO18A, NANS, NARS1, NAXD, NIPSNAP3A, NOL3, NPTX2, NSFL1C, NSUN2, NUDC, P4HB, PAM, PAPSS2, PBDC1, PC, PCBP2, PCNA, PCSK1, PDHX, PDIA2, PDIA4, PDIA5, PDZK1, PFKFB2, PGK1, PGM3, PGRMC1, PHGDH, PHPT1, PKM, PLD3, PNLIPRP2, POLR2A, PPP1R1A, PRDX3, PRKAR2B, PRKCA, PRKCSH, PRKRA, PRMT1, PRPF19, PSAT1, RAB5A, RBM22, RING1, RNPEP, RPL13, RPL17, RPL26, RPL30, RPL35, RPL35A, RPL38, RPL7, RPL7A, RPL8, RPL9, RPS11, RPS14, RPS19, RPS25, RPS6, RRBP1, SAA1, SARDH, SBDS, SCG5, SCGN, SDHB, SELENBP1, SERPINB6, SH3BGRL3, SMU1, SOD2, SPAG9, SRM, SSRP1, STXBP5, TAGLN2, TAGLN3, TARDBP, TARS1, TGFBI, TIMP2, TOM1L2, TPPP3, TRIP11, TXNDC12, TXNL1, UBA5, UBQLN2, UCHL1, UGGT1, USP14, UTRN, VDAC1, VDAC2, VDAC3, VWA1, VWA5B2, XPNPEP1
Column: 125_2025_6417_MOESM2_ESM.xlsx-ESM_Table_4-Unnamed_4

Paper: PMC12177028
